Paper: PMC9627302
Gene lists read by software from the paper's tables and supplementary files (Rummagene). Names were converted to human gene symbols, whatever the organism studied; row order is not kept.

Column: Table1.XLSX-Table_S1-Supplementary_Table_1_PCC_values_of_OCM_genes_in_diseased_and_healthy_samples
Caption: Click here for additional data file
Genes (16): PYGL POC1A EIF5 CDT1 PRKD3 STK38 B2M MYEF2 SNX13 SLC38A10 H3-3A CNIH4 LIMCH1 PIF1 CRLS1 FANCD2

Column: Table1.XLSX-Table_S1-Unnamed_1
Caption: Click here for additional data file
Genes (16): FANCD2 SLC38A10 LIMCH1 STK38 VWA3A SNX13 CNIH4 POC1A MYEF2 PIF1 CRLS1 PYGL EIF5 PRKD3 CDT1 H3-3A
